Source: Rummagene, which extracts columns of genes from supplementary tables. Genes are given as human symbols even where the study used another organism, and not in the table's order.

Genes (49): VDR, CBFB, ZNF263, HIRA, ZBTB16, NR1H4, SMARCA4, HMGB1, SLC26A3, NR3C2, MED24, POLR3K, SMARCC1, ZBTB18, SPIB, FOXM1, SCML1, MAF, SSBP2, PPARGC1A, NR5A2, TRIM29, ZNF593, PHB1, CEBPB, NME2, MTA1, TEAD4, NPM1, GTF3A, FOXA2, SOX4, TRIP13, MYC, BMAL2, MEF2C, HAND1, NFE2L3, KLF4, GTF2IRD1, BHLHE40, TFDP1, HMGA1, DNMT1, E2F3, SOX9, TRIB3, CBX4, RUNX1
Column: 6604884x4.xls-Table_S6-Supplementary_Table_6_Transcription_factors_differentially_expressed_between_MSS-_and_MSI-colon_cancers; 6604884x4.xls-Table_S7-Supplementary_Table_7_Transcription_factors_regulated_by_TCF1_mediated_Wnt-signalling; 6604884x4.xls-Table_S8-Supplementary_Table_8_Transcription_factors_putatively_associated_with_recurrence_of_stage_II_MSS_and_MSI_CRC
Caption: Click here for additional data file

Paper: PMC2658541
